Source: Rummagene, which extracts columns of genes from supplementary tables. Genes are given as human symbols even where the study used another organism, and not in the table's order.

Genes (13): BSG, CCK, CIMAP2, DDX21, GPI, IRF1, MAL, PCNT, PNP, PPP1R14B, SH3BP5, UBE3B, YAP1
Column: 41598_2025_98790_MOESM1_ESM.pdf-1-VT

Paper: PMC12048517
